Source: Rummagene, which extracts columns of genes from supplementary tables. Genes are given as human symbols even where the study used another organism, and not in the table's order.

Genes (5): AKT1, HSP90AA1, MAPK1, MDM2, MTOR
Column: cimb-47-00434.nxml-Table_4-Target_Name

Paper: PMC12192468
